Gene lists read by software from the paper's tables and supplementary files (Rummagene). Names were converted to human gene symbols, whatever the organism studied; row order is not kept.

Genes (198): PACS1, PRR22, SPPL2B, CDK3, SAP25, INTS1, SGSM2, FAM229A, GYS1, DDTL, SLX1A, PRKCZ, PLA2G6, KLHL17, DNAH1, PIEZO1, SLC33A2, TSSK3, SPSB3, POFUT2, CEP131, DNHD1, RAB4B, CYTH1, LCAT, GPR162, CTC1, ABCC5, SCAP, AP1M1, RAVER1, IZUMO4, SLC26A11, CC2D1A, TAF1C, COQ8A, ALDH16A1, ANO8, ARRDC2, LTBP4, TCAP, CPSF7, AMPD2, ZFYVE27, LY6G5B, HAGHL, MAPK8IP3, ARHGAP33, MROH1, LTB4R2, DGKQ, TM7SF2, EGLN2, ACAD8, ABCC10, ELMO3, TECPR1, SLC25A45, XRCC3, DYRK1B, NUDT5, SLC35E2B, ACAP3, ATAD3B, CUL9, TAGLN, NPHP4, DUS3L, CAMK1D, DIP2A, ANKZF1, KIFC2, WASHC1, NPIPB12, VPS37C, CEACAM21, MMP23B, MSH5, CHI3L1, ZMIZ2, MLLT11, CCDC154, THBS3, MVD, EPHB6, NAA80, EXD3, FAM156A, CASS4, SRPK3, MZF1, CCNL2, D2HGDH, SAXO4, TSLIG3C, MEGF6, IDUA, LENG8, PI3, LIG1, SGSH, SGK1, AGAP6, PABPC1L, RHPN1, CACNA2D4, PHYKPL, ZNF316, CBX7, DENND4B, TTLL3, VAMP1, MYO15B, ISYNA1, PCOLCE, PILRB, NISCH, DHX16, TSPAN32, CLDN15, MLXIP, NLRP1, SEC31B, RNF44, ASB16, CORO7, INO80E, SKI, SLC8B1, ANKLE2, GIGYF1, PPP2R3B, NME4, TSPOAP1, RSKR, MST1, RASAL3, CAPN15, PLK3, CPSF1, PLXNA3, SUGP2, ZNF276, FCHO1, MC1R, SRRM2, TRIM66, MAN2C1, FAAH, TIGD3, ENGASE, WNT10B, BRICD5, NPDC1, CFAP410, NRBP2, CHTF18, P2RX5, PLCH2, DLEC1, PEX6, GNG7, CCDC57, PGGHG, JMJD7-PLA2G4B, CAPN12, TUBGCP6, SDR39U1, PRSS53, CCDC157, COMMD4, APBA3, PROCA1, RAB11FIP4, AGAP4, FHIP2B, PCNX3, GABBR1, UVSSA, SREBF1, TOM1L2, BRAT1, ARHGEF1, PARVG, HDAC10, ANKS3, CSNK1E, C16orf86, YJEFN3, LUC7L, ZNF552, NEURL2, AMY2B, ZNF580, BAIAP3, TMEM63A, NEIL1, PAN2
Column: Table_7.xlsx-Sheet1-greenyellow

Genes (135): ARHGAP31, NCEH1, SETD7, QNG1, SDC3, TEP1, GRK3, RHOU, MS4A7, GPR65, SLC31A1, DUSP10, P2RX7, FUCA1, GOLM1, FRS2, CD74, CTTNBP2NL, CALHM2, LPAR1, HNMT, LY86, CCDC88A, EFR3A, ZC3H6, ARAP2, USO1, KMO, PLIN2, SHTN1, SASH1, CLDN23, SRD5A1, AP1S2, TGFBI, PHF3, NLN, SFT2D2, QSER1, PPFIBP2, RASSF4, BLOC1S6, ATP13A3, FBP1, CAMK1, SGTB, FSD1L, KLHL15, GANC, LRP1, CERS6, ARHGEF10L, IRF8, PPM1L, ULK2, SCRN1, ARID2, ZNF100, TPR, RAB3GAP2, LTN1, CSF1R, RCBTB1, PRLR, SOS1, P2RY2, ARL5B, CD101, ZSCAN29, RELCH, ATRN, CDKN1C, S1PR3, BTBD3, ZNF518A, TIGAR, PEA15, CEP350, TBC1D12, SUFU, MYSM1, FPR3, IREB2, TMED7, AHR, SNX30, RASA2, NID1, ZNF703, FGD6, CTNND1, PIK3C2A, UBE2E2, SGK3, NSF, HELZ, TTYH2, TMTC2, MYCL, ASXL2, GLCE, STK38, PLXND1, CLCN5, CPVL, KLF11, EIF2AK4, PAPOLG, TAF13, TNKS2, UBR3, ANKRD50, PLBD2, RUNX1, NAAA, NHLRC3, TIPARP, SWAP70, SOCS6, SLC37A2, XIAP, KLF10, POLK, ITGAV, FRRS1, GCNT2, IL4I1, MEF2C, CRYBG3, CCNJ, ATP10D, YEATS2, ATF7IP, PPARGC1B, RALGAPB
Column: Table_7.xlsx-Sheet1-pink

Genes (99): BNIP3L, EIF2AK1, RGS10, GLRX5, ADIPOR1, HBB, IGF2BP2, RNF10, PAGE2B, DMTN, TSPAN5, GATA1, KEL, ALAS2, CARM1, BAG1, BSG, GYPC, TMEM63B, NFIX, VCF1, MICAL2, STRADB, SPTB, DCAF12, FKBP8, UBB, RANBP10, TESC, PITHD1, SLC14A1, SLC25A39, SLC4A1, OSBP2, HBA1, RAB2B, ST6GALNAC4, C9orf78, GSPT1, BBOF1, GPR146, SIAH2, GUK1, ASCC2, OPTN, TNS1, TMOD1, HBQ1, TRAK2, BPGM, MKRN1, HAGH, GPX1, FAXDC2, AK1, EPB42, MFSD2B, EPB41, MXI1, MPP1, RBM38, TMCC2, SLC6A8, SPTA1, UBE2O, GMPR, YBX3, NPRL3, PHOSPHO1, BLVRB, LGALS3, TRIM58, PLEK2, RAB3IL1, BCL2L1, FECH, AHSP, UBXN6, CDC34, KLF1, MIMS2, PDZK1IP1, ITLN1, MYL4, ANK1, RILP, CA1, OR2W3, KRT1, FBXO7, SELENBP1, SNCA, RUNDC3A, TRIM10, KCNH2, SLC1A5, IFIT1B, DPM2, KLC3
Column: Table_7.xlsx-Sheet1-purple

Genes (81): XK, SLC24A3, MMRN1, MMD, SPARC, ELOVL7, NRGN, ABLIM3, TSPAN9, PGRMC1, PARD3, FSTL1, RGS6, PTGS1, ITGB5, PCSK6, ASAP2, TREML1, PBX1, ITGA2B, PF4, JAM3, GNAZ, BMP6, CAVIN2, ARHGAP6, GUCY1B1, ESAM, PCYT1B, SELP, TAL1, AKAP19, PDLIM1, PKHD1L1, EGF, LY6G6F, DNM3, GFI1B, SMOX, PRTFDC1, CDR2L, NT5M, EHD3, DIRAS1, STX1A, MFAP3L, MTURN, PPBP, CMTM5, GRHL1, CTDSPL, ITGB3, MYEOV, CLU, MAP1A, GAS2L1, PDE5A, TBXA2R, SYTL4, LIPH, SLC8A3, MYL9, SLC35D3, CDC14B, TUBB1, PEAR1, FHL1, SH3BGRL2, HOMER2, LAPTM4B, PRKAR2B, SH3TC2, GNG11, VIL1, PTCRA, F13A1, CTTN, TMEM40, LTBP1, GP9, MEIS1
Column: Table_7.xlsx-Sheet1-salmon

Genes (79): HSD17B1, SUB1, PARD6A, MLST8, PCNA, PRDX4, SHMT2, ANKRD30BL, PRDX2, SSR3, TMEM214, BSCL2, SRM, MZT2B, MRPL55, C6orf136, MCM7, SEC61G, ZNF593, SNRNP25, GMPPA, TSSK6, SARS2, C12orf75, ALKBH7, SLC25A22, BOLA2B, SLC52A2, LIME1, MIF, RHBDD3, KLF2, PRXL2B, CKS2, WDR18, ZNHIT2, PIM2, HINT2, RFC4, MTFP1, ERLEC1, CHCHD10, SEC61B, HMGA1, SBF1, EEF1AKMT4, MCM5, RASSF7, HS6ST1, NAGLU, PRKAR1B, NME3, ACP5, RELL2, RCC1, SAC3D1, INO80B, TMEM256, FKBP2, FBXO5, DDT, DNPH1, TCF3, IDH2, MRPL53, NTHL1, BCL2L12, TSTD1, CRIP1, SLAMF7, TMEM106C, TUBB, EIF5A, ENDOG, PPP1R14A, CLUH, SPCS1, PSMB2, GMPPB
Column: Table_7.xlsx-Sheet1-tan

Genes (603): TLL2, NIPAL1, CPN2, ACSM6, CDC20B, XKR4, ESYT3, PTGIS, FSTL4, ADGRG2, FLRT2, LIN28A, DACT3, CGNL1, RAB3B, MAOA, PKHD1, MATN2, DENND2A, CFAP107, MIPOL1, ARHGEF26, ZNF695, GALNT16, MYCBPAP, C6orf132, CLMP, ACSM2A, LRRC2, CYP2C9, NUPR1, TMC2, CD300LD, SPATA31G1, PRSS8, CHST6, RGL3, ZBTB8B, CCDC169, P4HA2, SYT14, PTCHD1, TRPM4, SPTLC3, ANKS4B, WNT9B, SCUBE2, RFTN2, ASB4, EFCAB6, CACNG2, TRIM72, COL7A1, AMPH, KCNMA1, PRDM7, CORIN, OSMR, CFAP70, MFAP5, NCCRP1, ALPK3, BNIPL, TRPM3, ADH4, XKR5, SYN3, CNDP1, CYP8B1, HAP1, CCDC62, UNC80, TRMT9B, SKIDA1, STMND1, PXYLP1, EFR3B, PTPN3, SCN2A, FUT9, ADCY6, NME9, GPR85, LRRC19, CLBA1, TYRO3, SULT2A1, TMEM266, MAB21L3, ERG, SLCO2B1, NOTO, DNAJC22, MYLK3, IYD, CHIT1, PKD1L2, SLC1A6, IL12B, SAG, ASTN2, GHR, TMEM213, GLDN, NANOG, CFAP74, PATE4, RPL3L, ECM1, FGF13, GPR4, CCDC13, NAV3, PCBP3, EFCAB12, NWD1, ZNF425, TNR, PRELP, KBTBD12, MYOM3, PTCHD4, SCN3B, GNG4, RCVRN, TSPAN10, NT5DC3, CES3, SPATA17, PCDHA4, OLFML2A, SFRP4, COL1A1, ITGA9, FRK, ABCC9, PLCD3, SLC27A5, CAV2, CYP4F8, TAC4, IGFL2, PREX2, PHACTR3, GK3, AKR1C1, RGMA, CFAP97D1, CRX, IGFBP2, FYB2, TMEM255B, LURAP1, TMEM145, LRRC74B, RILPL1, CHRM5, KIAA1549, PTGR1, MOBP, TMC1, LILRB5, ADGB, EYS, PLOD2, TMEM92, TPD52L1, CLEC18A, IGFL4, MGP, VSTM4, ZNF99, PHLDB1, CACNA1D, SYCP1, HTRA4, CEACAM8, TESMIN, ABCA9, HCAR1, DCDC1, GCM1, GLRA3, ARHGEF17, EFCAB10, GCNT3, LCN15, SRARP, DIPK2B, KCNJ5, PDE1B, LYPD5, SHISA9, ZDHHC15, PDE11A, BCAM, NOS1, ARMH4, GRK7, PCDHGA8, ABI3BP, NEUROD2, B4GALNT2, ANKUB1, KLK10, MAP3K15, DOCK6, UQCRHL, OR2AT4, DNAH7, GALNT15, DENND2C, SERPINA10, PLEKHD1, DLC1, DAAM2, ZSCAN4, CARD10, NFASC, TMEM119, CREB3L1, FAM135B, ESRP2, BCO2, LIPG, RNF223, ATP1B2, ATP10B, UACA, A3GALT2, FBLIM1, SLIT3, AKR1B15, PKD2L2, COL6A3, NLGN3, SLITRK5, AMER3, TNC, NEGR1, CCL22, HSD17B2, FGD5, ZG16, PITPNM3, CTSV, GSG1, C11orf42, FAM124A, FUT1, SLC29A4, SLC23A1, SH2D6, EMCN, MYO10, PCDHB16, COL17A1, DCHS2, PLPP2, SFN, LCTL, IL33R, CNGB1, ALDH8A1, CCDC8, BCL2L15, CYP1A2, SH2D4A, PRKG1, SLC6A17, NOVA1, DYNC1I1, WDR93, ST6GAL2, SLC24A2, ANXA13, C3orf70, TSKU, ANGPT4, CLDN18, ZC3H11D, VSIG10, ASB18, ITGA11, INSYN1, FBXL2, CECR2, SLC22A13, SPRED3, FBXO40, KCNG4, AICDA, INAVA, TACC2, CTRC, STEAP2, SLC3A1, CABP1, HHLA2, ANXA8, SLC15A1, FAM151B, IDO2, SLC16A4, MRAP2, LMX1B, HPN, OR7C1, PROM2, FLT1, ADGRD2, SLC2A14, TRHDE, CHST1, GPR137C, AGXT, C8orf34, GJC1, CCDC158, NCMAP, DMD, KCNJ6, SOX2, LHFPL6, C1orf167, PCDHA9, INHBA, MPP4, PKP2, KCNB1, MOGAT3, PARD6G, GLRA1, VGLL3, FRRS1L, GPLD1, TMEM52B, GARIN1A, SLC6A20, CHST5, REEP2, ZNF774, NTRK3, CCBE1, HIF3A, ITIH5, LAMA4, OR52W1, GABRP, POU5F1, TMEM45A, C9orf152, KIF6, PRSS27, SYT2, HUNK, MRO, TTN, CFAP221, MUC21, AZU1, SLC1A2, SCGB3A2, SCRG1, STAC2, SYT16, THSD4, PDZD7, WFDC1, SV2C, CCN5, PLA2G4D, ARFGEF3, TRIM71, USP6, SLC34A2, BEST3, GLIPR1L2, FAM194C, DNAH2, DNAAF1, GSTO2, HES2, JCAD, SLC30A3, SEC14L6, GGT6, SLC25A34, C4orf17, CCDC38, HSPA4L, LAMA1, CCDC40, MINDY4, CNTNAP5, AFMID, HMGA2, NAV2, FABP2, BTBD19, TFPI, SLC51A, CASP14, CDH6, TIPE3, CPXM2, SLC7A14, PLEKHH3, PTPN14, PTGES, KCNV1, SEZ6, TTC7B, DNAH12, SIGLEC15, OPRM1, ACBD7, MRLN, SAMD5, TPH2, CDH19, HYAL1, SCHIP1, HAMP, TRPV6, HOGA1, WNK4, HSD17B13, LSAMP, MPV17L, PDZD2, FER1L5, GPR26, SATB2, CDH7, SLC36A2, ARHGAP28, NALCN, B3GALT1, DISP2, OSBPL6, PINLYP, CALHM5, PGCKA1, KATNAL2, RASEF, FBXO15, BEAN1, TINAGL1, SYT5, ELF3, LPO, GOLGA8K, TBC1D8B, ENOX1, C1QTNF7, TEX14, PLCXD3, ARMC3, MAS1, CNKSR3, CHDH, IGLON5, ZNF471, CLDN11, FAT3, EFCAB5, SAMD15, CEACAM6, OXTR, ACP7, TMEM130, INTU, CPT1C, ACSBG1, GABRD, COL27A1, OR5A1, MAP2, PLPP3, RIMS2, ADAMTS16, FREM2, CHRNA2, EMP2, CREG2, CALB1, MYRIP, PRR16, ZNF608, KCNA7, COX6B2, RGSL1, SLC5A1, KLB, SHOX, TBC1D3B, DNAH11, DRC7, RGR, CFAP54, ABCA6, WTIP, CSRP2, GALR1, CDH8, ST8SIA5, A2ML1, PRRG3, ERVW-1, PDE6A, PIGR, ETFBKMT, ASIC4, DSG3, TMPRSS4, B3GALT5, DNAH14, PRND, SLC14A2, CYP26C1, RHOJ, LGSN, EML1, HTR3B, IFNW1, TAF1L, EFCAB8, COL8A1, SHROOM4, AP3B2, CSMD3, TJP1, NXNL2, LAMB1, PIR, NPFFR1, TTLL7, CHGB, FBXW12, ITPRID1, LRAT, FFAR1, LDLRAD1, FAM227A, APBB2, LHFPL5, PLXNB1, CACNA1A, CPM, PCDHA10, RIMKLA, OLR1, CFI, GADL1, ACSM2B, HYDIN, MARVELD3, TMEM236, NOX5, FBXL18, HRG, SLC22A25, CCDC148, CTCFL, OPHN1, MAPK10, FILIP1, ARHGAP29, PTGES3L, CCDC80, SULT1C2, IZUMO1, ADAMTS2, KRT80, SSTR2, ADGRF1, SLC13A5, PAQR5, PDZD9, CLEC3A, RAB42, F2RL3, SRGAP1, CNN1, STRIP2, ATP5MGL, RASSF9, CYP19A1, ADAMTSL3, IL33, DCAF4L1, ASPA, PLA2R1, FIGN, IQGAP3, ZBTB8A, SERAC1, HHIPL1, STARD13, SRSF12, TG, OTUD6A
Column: Table_7.xlsx-Sheet1-yellow

Genes (83): GBP5, IFIH1, GBP1, SAMD9, TRIM5, PATL2, SP140, NEXN, GALM, RUBCN, FANCA, CMTR1, IFIT2, AGRN, CCRL2, UBE2L6, HSH2D, GCH1, PARP14, FBXO6, OAS3, DTX3L, SAMD9L, HERC6, IFIT5, OAS2, TAP2, EPHB2, RTP4, TENT5A, TRIM6, SPATS2L, IFI44, IFIT3, KIAA1958, OASL, BTN3A1, IFI6, STAT1, SMTNL1, ETV7, ZNF684, DDX60, ZBP1, MOV10, SCARB2, RSAD2, MAD2L1BP, APOL6, RIGI, STAT2, IFI27, IFIT1, FBXO39, IFI44L, GBP3, TRIM14, TRIM69, FAP, XAF1, GRAMD1B, PHF11, WDFY1, MX1, SEPTIN4, APOL1, NUB1, BATF2, SIGLEC1, USP18, CMPK2, PARP12, HERC5, GPD2, SERPING1, GBP4, EPSTI1, DHX58, BTN3A3, OTOF, MTHFD2, EIF2AK2, ZCCHC2
Column: Table_5.xlsx-Sheet1-lightyellow
Caption: cyan and lightyellow. The obtained classier genes for these two modules are mentioned in **Supplementary Table 5**  The selected classifier genes in DE_Smodules of cyan and lightyellow  Click here for additional data file

Paper: PMC9670818 (part 6 of 6)
